Gene lists read by software from the paper's tables and supplementary files (Rummagene). Names were converted to human gene symbols, whatever the organism studied; row order is not kept.

Genes (913): AARS1, ABCF1, ABHD14B, ACAA2, ACADM, ACADSB, ACADVL, ACAP1, ACAT2, ACIN1, ACLY, ACO2, ACTB, ACTG1, ACTN4, ACTR1A, ACTR2, ACTR3, ADAR, ADD1, ADH5, AGK, AHCY, AHNAK, AHSA1, AHSG, AIFM1, AIP, AK2, AKR1A1, AKR1B1, AKR7A2, ALB, ALDH9A1, ALDOA, ALDOC, ALOX5AP, ANKRD44, ANP32A, ANP32B, ANP32E, ANXA1, ANXA11, ANXA2, ANXA5, ANXA6, ANXA7, AP1B1, AP1G1, AP2A2, AP2B1, AP3D1, APBB1IP, APEH, APEX1, API5, APMAP, APOBEC3C, APOBEC3G, APOL2, APRT, AQR, ARCN1, ARF1, ARHGAP1, ARHGAP25, ARHGAP45, ARHGDIA, ARHGDIB, ARHGEF1, ARHGEF6, ARL6IP5, ARPC1B, ARPC2, ARPC3, ARPC5, ATIC, ATL3, ATM, ATP1A1, ATP2A3, ATP2B4, ATP5F1A, ATP5F1B, ATP5F1C, ATP5MF, ATP5MG, ATP5MK, ATP5PO, ATP6V1A, BCLAF1, BIN1, BIN2, BTF3, BTF3L4, CACYBP, CAD, CALM1, CALR, CAND1, CANX, CAP1, CAPN1, CAPNS1, CAPRIN1, CAPZA1, CAPZA2, CAPZB, CARS1, CAST, CAT, CBR1, CBX3, CCAR2, CCT2, CCT3, CCT4, CCT5, CCT6A, CCT7, CCT8, CD2, CD3E, CD4, CD44, CD48, CD5, CD59, CD6, CDC37, CDC42, CDKN1B, CDKN2AIP, CDV3, CFL1, CHCHD3, CHD4, CIRBP, CLIC1, CLTC, CMAS, CMPK1, CNBP, CNDP2, CNN2, COPA, COPB1, COPB2, COPG1, CORO1A, CORO7, COTL1, COX4I1, COX5A, COX6B1, COXFA4, CPNE1, CPNE3, CPT1A, CRIP2, CRLF3, CRYZ, CS, CSE1L, CSK, CSNK2A1, CSTB, CTSB, CTSC, CTSD, CTSS, CUTA, CXCR4, CYB5B, CYCS, CYFIP2, CYRIB, DAZAP1, DBNL, DCPS, DCTN1, DCTN2, DDB1, DDOST, DDT, DDX17, DDX18, DDX21, DDX24, DDX39B, DDX3X, DDX46, DDX5, DDX6, DECR1, DEF6, DEK, DGKA, DHX15, DHX38, DHX9, DIAPH1, DKC1, DLAT, DLD, DLST, DNAJA2, DNAJB1, DNAJB11, DNAJC8, DNM2, DNPEP, DOCK10, DOCK11, DOCK2, DOCK8, DOK2, DPP4, DPYSL2, DYNC1H1, ECH1, ECHS1, EEF1A1, EEF1B2, EEF1G, EEF2, EFHD2, EFTUD2, EHD1, EIF2S1, EIF2S2, EIF2S3, EIF3A, EIF3B, EIF3C, EIF3D, EIF3E, EIF3F, EIF3G, EIF3I, EIF3K, EIF3L, EIF4A1, EIF4A3, EIF4B, EIF4E, EIF4G1, EIF4H, EIF5, EIF5A, EIF5B, EIF6, EMD, EML3, EML4, ENO1, ENO2, EPB41, EPRS1, EPX, ERAP1, ERAP2, ERO1A, ERP29, ERP44, ESD, ESYT1, ESYT2, ETFA, ETFB, ETHE1, EVL, EWSR1, FABP5, FAM107B, FAM120A, FASN, FBL, FERMT3, FHL1, FKBP3, FLII, FLNA, FMNL1, FNBP1, FUBP1, FYB1, FYN, G3BP2, G6PD, GALM, GANAB, GAPDH, GATD3, GBP1, GBP2, GBP5, GCN1, GDI1, GFUS, GIMAP1, GIMAP1-GIMAP5, GIMAP4, GIMAP7, GIT2, GLG1, GLIPR2, GLO1, GLOD4, GLS, GLUD1, GMFG, GMIP, GMPS, GNAI2, GNAI3, GNB1, GNB2, GOT2, GPI, GRAP2, GRB2, GRHPR, GSR, GSTP1, GZMA, GZMK, H1-10, H1-4, H1-5, H2AC6, H2AX, H3-3A, H4C13, HADH, HADHB, HARS1, HBB, HCFC1, HCLS1, HDAC2, HDGFL2, HEATR1, HEBP2, HINT1, HK1, HLA-A, HLA-B, HLA-C, HLA-DRA, HLA-DRB1, HMGB2, HMGN1, HMGN4, HNRNPA0, HNRNPA1, HNRNPA2B1, HNRNPA3, HNRNPAB, HNRNPC, HNRNPD, HNRNPDL, HNRNPF, HNRNPH1, HNRNPH2, HNRNPH3, HNRNPK, HNRNPL, HNRNPM, HNRNPR, HNRNPU, HNRNPUL1, HNRNPUL2, HP1BP3, HPRT1, HSD17B10, HSD17B12, HSP90AA1, HSP90AB1, HSP90B1, HSPA1A, HSPA4, HSPA5, HSPA8, HSPA9, HSPD1, HSPE1, HSPH1, HYOU1, IAH1, IARS2, IDH2, IDH3A, IFI16, IKZF1, IL16, ILF3, IMMT, IMPA1, INPP5D, IPO5, IQGAP1, IQGAP2, IRF4, IST1, ITGAL, ITGB2, KARS1, KHDRBS1, KHSRP, KPNA4, KPNB1, KRT1, KRT10, KRT14, KRT2, KRT5, KRT9, KTN1, LAP3, LARS1, LASP1, LBR, LCK, LCP1, LCP2, LDHA, LDHB, LGALS1, LMAN1, LMAN2, LMNA, LMNB1, LMNB2, LNPEP, LOC102724594, LONP1, LPXN, LRPPRC, LRRC47, LRRFIP1, LSM2, LSM8, LSP1, LUC7L2, LYAR, MACROH2A1, MAP4, MAPRE1, MAT2A, MAT2B, MATR3, MDH1, MDH2, ME2, MECP2, MGST3, MIF, MOGS, MSN, MT-CO2, MTA2, MTAP, MTCH2, MTDH, MTHFD1, MTREX, MVP, MYH9, MYL12B, MYL6, MYO1F, MYO1G, NAAA, NAGK, NAMPT, NAP1L1, NAP1L4, NARS1, NASP, NAT10, NAXE, NDUFA10, NDUFA9, NDUFB10, NDUFS1, NDUFS3, NDUFV1, NECAP2, NFKB1, NHERF1, NIBAN1, NIPSNAP1, NME1-NME2, NMT1, NOLC1, NOP56, NOP58, NPEPPS, NPLOC4, NPM1, NRBP1, NSFL1C, NSUN2, NUCKS1, NUCLEOLIN, NUMA1, NUP205, NUP210, NUP214, NUP88, OGDH, OLA1, OPA1, OPTN, OSTF1, OTUB1, OXCT1, OXSR1, P4HB, PA2G4, PABPC1, PAFAH1B1, PAG1, PARK7, PARP1, PAXX, PBXIP1, PCBP1, PCBP2, PCMT1, PCNP, PDCD4, PDCD6IP, PDHA1, PDHB, PDIA3, PDIA4, PDIA6, PDS5A, PDXK, PEBP1, PEPD, PFKL, PFKP, PFN1, PGAM1, PGD, PGK1, PGM1, PGM2, PHB1, PHB2, PHPT1, PIK3R1, PIP4K2A, PITRM1, PKM, PLEC, PLEK, PML, PNN, PNP, PPA1, PPA2, PPIB, PPP1CA, PPP2CA, PPP2R1A, PRDX1, PRDX2, PRDX3, PRDX5, PRDX6, PRKAR2A, PRKCB, PRKCSH, PRKDC, PRMT1, PRPF19, PRPF6, PRPF8, PRPS1, PSIP1, PSMA1, PSMA2, PSMA3, PSMA4, PSMA7, PSMB1, PSMB10, PSMB3, PSMB8, PSMC1, PSMC2, PSMC3, PSMC4, PSMD1, PSMD12, PSMD13, PSMD2, PSMD3, PSMD6, PSME1, PSPC1, PTBP1, PTBP3, PTGES3, PTPN1, PTPN6, PTPRC, PTPRCAP, PUF60, PXN, PYGB, RAB10, RAB11B, RAB1B, RAB5C, RAB7A, RAB8A, RAB8B, RAC2, RAD23B, RAD50, RALY, RAN, RANBP1, RANBP2, RANGAP1, RAP1B, RASAL3, RBBP4, RBM14, RBM15, RBM3, RBM39, RBM8A, RBMX, RCC1, RCSD1, RECQL, RGS10, RHOA, RHOG, RNF213, RNH1, RO60, ROCK1, RPA1, RPA3, RPL10, RPL10A, RPL11, RPL12, RPL13, RPL14, RPL15, RPL18, RPL18A, RPL19, RPL21, RPL22, RPL23, RPL23A, RPL24, RPL26, RPL27, RPL3, RPL31, RPL34, RPL35A, RPL36AL, RPL38, RPL4, RPL5, RPL6, RPL7L1, RPL8, RPL9, RPLP0, RPLP1, RPLP2, RPN1, RPN2, RPRD1B, RPS12, RPS13, RPS14, RPS16, RPS18, RPS19, RPS2, RPS20, RPS21, RPS23, RPS24, RPS26, RPS27L, RPS28, RPS3, RPS3A, RPS4X, RPS6, RPS6KA3, RPS8, RPSA, RSL1D1, RTCB, RUVBL1, RUVBL2, S100A11, S100A4, SACM1L, SAE1, SAFB, SAMHD1, SAMM50, SART1, SART3, SASH3, SBF1, SDHA, SDHB, SEC13, SEC23A, SEC24C, SEC31A, SEC61B, SELENOF, SEPTIN1, SERBP1, SERPINB1, SERPINB9, SET, SF1, SF3A1, SF3B1, SF3B2, SF3B3, SF3B4, SFPQ, SFXN1, SH2D1A, SH3BGRL, SH3BGRL3, SH3BP1, SHMT2, SIT1, SLC1A5, SLC25A11, SLC25A24, SLC25A3, SLC25A5, SLC25A6, SLC3A2, SLFN5, SMC1A, SMC3, SMCHD1, SND1, SNRNP200, SNRNP70, SNRPA1, SNRPD1, SNRPD2, SNRPD3, SNU13, SNX1, SOD1, SOD2, SPCS2, SPN, SPTAN1, SPTBN1, SQOR, SRI, SRP14, SRP68, SRP72, SRRM1, SRRM2, SRRT, SRSF1, SRSF10, SRSF2, SRSF3, SRSF5, SRSF6, SRSF7, SSB, SSBP1, SSR4, SSRP1, ST13, STAT1, STAT3, STAT5A, STAT5B, STING1, STIP1, STK10, STK24, STK39, STK4, STMN1, STRAP, STT3B, SUCLA2, SUCLG1, SUCLG2, SUN2, SUPT16H, SURF4, SYNCRIP, SYNE2, TAGLN2, TAP1, TAPBP, TARDBP, TARS1, TBCB, TCEA1, TCERG1, TCOF1, TCP1, TES, THRAP3, THUMPD1, TKT, TLN1, TMED10, TMEM43, TMOD3, TMPO, TMX1, TMX4, TNPO1, TNPO3, TOP1, TOP2B, TOR1AIP1, TPI1, TPM3, TPM4, TPP1, TPR, TPT1, TRA2A, TRA2B, TRAF1, TRAF3IP3, TRIM25, TRIM28, TSLIG3B, TUBA1A, TUBA1B, TUBA4A, TUBB, TUBB4B, TUFM, TWF2, TXN, TXNDC17, TXNL1, TXNRD1, TYMP, U2AF2, U2SURP, UBA1, UBA2, UBA6, UBC, UBE2N, UBE2V1, UBR4, UBTF, UFL1, UGP2, UNC13D, UQCRC1, UQCRC2, USO1, USP14, USP5, USP7, VARS1, VASP, VAV1, VCL, VCP, VDAC2, VDAC3, VPS35, VPS4B, WARS1, WASF2, WDR1, XPO1, XRCC5, XRCC6, XRN2, YARS1, YBX1, YWHAB, YWHAG, YWHAH, YWHAQ, YWHAZ, YY1, ZAP70, ZMPSTE24, ZYX
Column: 12964_2018_257_MOESM2_ESM.xlsx-Supplementary_Table_1-Gene
Caption: CD4+ TEM cells from three independent donors were left unstimulated or were activated for **2**  Proteins identified in the mass spectrometry-based quantitative proteomic analysis. Peptide identifications were accepted if they could be established at greater than 95% probability as specified by the PeptideProphet algorithm. Protein identifications were accepted if they could be established at greater than 99% probability. (XLSX 427 kb)

Paper: PMC6092819
